Source: Rummagene, which extracts columns of genes from supplementary tables. Genes are given as human symbols even where the study used another organism, and not in the table's order.

Genes (16): RHCE, LAMP1, CDCP1, KLRD1, CXCR3, ITGB4, ITGA3, SELPLG, CCR5, TSPAN8, RHD, F3, ITGAV, CD59, NT5E, CEACAM6
Column: 41467_2021_21774_MOESM9_ESM.xlsx-TCGA_Pancreatic_Adenocarcinoma-Metastatic_tissue_with_yellow_background
Caption: will be initially applied in a metastatic stage. We could corroborate the expression of CD**6**  Supplementary Data 6

Genes (27): CD44, CD151, ITGAV, CEACAM6, CD47, CD46, LAMP1, ITGB1, CXCR3, FUT4, ITGA5, ALCAM, CD276, CD9, F3, FAS, NT5E, CD82, CD59, ITGA6, ATP1B3, TFRC, CD63, KLRD1, PVR, BSG, IFNGR1
Column: 41467_2021_21774_MOESM7_ESM.xlsx-HPA_RNAseq_abundance_new-Unnamed_0; 41467_2021_21774_MOESM7_ESM.xlsx-HPA_-_antibody-based-Unnamed_0; 41467_2021_21774_MOESM7_ESM.xlsx-ProteomicsDB_-_MS-Unnamed_0; 41467_2021_21774_MOESM7_ESM.xlsx-Human_Proteome_Map_-_MS-Unnamed_0; 41467_2021_21774_MOESM7_ESM.xlsx-GTEx_-_RNAseq_0_5_tpm-Unnamed_0; and 10 more
Caption: FPKM/TPM to 0.5 FPKM/TPM did hardly change the final ranking (Supplementary Data 3 and **4**)  Supplementary Data 4

Genes (53): RHCE, ITGA3, CXCR3, CD151, CD9, ITGAV, EPCAM, BST2, CD276, ITGA5, CD58, CD59, EGFR, IFNGR1, CEACAM6, TSPAN8, SELPLG, ITGA6, F3, CCR5, CD55, RHD, CEACAM5, PVR, ATP1B3, ADAM10, SLC3A2, ITGB1, TNFRSF12A, CD82, MUC1, CDCP1, BSG, FAS, KLRD1, CEACAM3, SLC7A5, CD47, NT5E, ALCAM, CD44, CDH1, ITGA2, CD46, CEACAM1, TFRC, ICAM1, MSLN, CD63, PROM1, ITGB4, ERBB2, LAMP1
Column: 41467_2021_21774_MOESM7_ESM.xlsx-HPA_RNAseq_abundance_new-Unnamed_1; 41467_2021_21774_MOESM7_ESM.xlsx-HPA_-_antibody-based-Unnamed_1; 41467_2021_21774_MOESM7_ESM.xlsx-ProteomicsDB_-_MS-Unnamed_1; 41467_2021_21774_MOESM7_ESM.xlsx-Human_Proteome_Map_-_MS-Unnamed_1; 41467_2021_21774_MOESM7_ESM.xlsx-GTEx_-_RNAseq_0_5_tpm-Unnamed_1; and 14 more
Caption: FPKM/TPM to 0.5 FPKM/TPM did hardly change the final ranking (Supplementary Data 3 and **4**)  Supplementary Data 4

Genes (54): CD46, RHD, MUC1, TSPAN8, CD151, SLC7A5, CD44, KLRD1, CEACAM3, RHCE, CD55, CCR5, ITGA3, CD82, CD47, FAS, CDH1, BSG, ITGB4, CDCP1, CD9, PVR, F3, MSLN, CD59, CD276, ADGRE5, ADAM10, ITGA2, EGFR, CEACAM5, CEACAM6, BST2, ALCAM, TNFRSF12A, ITGA6, SLC3A2, CD58, TFRC, CEACAM1, ATP1B3, ICAM1, SELPLG, ITGB1, CD63, CXCR3, IFNGR1, PROM1, ITGAV, ITGA5, LAMP1, NT5E, ERBB2, EPCAM
Column: 41467_2021_21774_MOESM7_ESM.xlsx-HPA_RNAseq_abundance_new-Unnamed_2; 41467_2021_21774_MOESM6_ESM.xlsx-HPA_RNAseq_abundance_0_5_FPKM-Unnamed_2
Caption: FPKM/TPM to 0.5 FPKM/TPM did hardly change the final ranking (Supplementary Data 3 and **4**)  Supplementary Data 4

Genes (49): IL18R1, CEACAM1, PVR, CD44, CXCR3, CEACAM3, ITGAV, RHCE, KLRD1, ITGB4, CDH1, PROM1, CCR5, CD55, ITGA5, F3, ATP1B3, ITGA2, ITGB1, NT5E, CD276, EPCAM, SELPLG, LAMP1, IFNGR1, CD46, CD63, BSG, CD151, CD9, CEACAM6, ITGA6, CD59, CD58, ALCAM, CD82, ICAM1, BST2, FAS, TSPAN8, TNFRSF12A, TFRC, CD47, ADAM10, SLC7A5, SLC3A2, RHD, ITGA3, CEACAM5
Column: 41467_2021_21774_MOESM7_ESM.xlsx-GV_ranks-symbol; 41467_2021_21774_MOESM6_ESM.xlsx-GV_ranks-symbol; 41467_2021_21774_MOESM5_ESM.xlsx-GV_ranks-symbol
Caption: FPKM/TPM to 0.5 FPKM/TPM did hardly change the final ranking (Supplementary Data 3 and **4**)  Supplementary Data 4

Genes (26): CD151, ITGB1, ATP1B3, FUT4, ITGA5, CD9, KLRD1, CD46, ALCAM, CXCR3, NT5E, ITGAV, CD44, ITGA6, IFNGR1, CD82, LAMP1, FAS, CD47, CD276, BSG, CEACAM6, PVR, F3, TFRC, CD63
Column: 41467_2021_21774_MOESM7_ESM.xlsx-ProteomicsDB_mRNA-Unnamed_4; 41467_2021_21774_MOESM7_ESM.xlsx-ranking-Unnamed_0; 41467_2021_21774_MOESM7_ESM.xlsx-ranking_alt-Antibody; 41467_2021_21774_MOESM6_ESM.xlsx-ProteomicsDB_mRNA-Unnamed_4; 41467_2021_21774_MOESM6_ESM.xlsx-ranking-Unnamed_0; and 4 more
Caption: FPKM/TPM to 0.5 FPKM/TPM did hardly change the final ranking (Supplementary Data 3 and **4**)  Supplementary Data 4

Genes (49): IFNGR1, ADAM10, ITGB4, CEACAM3, PROM1, CEACAM6, LAMP1, KLRD1, CDCP1, ITGB1, CEACAM1, CD46, CD47, ITGA3, RHCE, CD58, CXCR3, ICAM1, PVR, BST2, ALCAM, CD59, RHD, ATP1B3, CD151, EPCAM, SLC3A2, ITGA6, ITGA5, CD82, CDH1, CEACAM5, CD55, F3, CD44, NT5E, ITGAV, BSG, TSPAN8, CD9, SLC7A5, TNFRSF12A, ITGA2, CCR5, FAS, TFRC, CD63, SELPLG, CD276
Column: 41467_2021_21774_MOESM7_ESM.xlsx-ProteomicsDB_mRNA-Antigen_annotation; 41467_2021_21774_MOESM7_ESM.xlsx-ranking_alt-Symbol; 41467_2021_21774_MOESM6_ESM.xlsx-ProteomicsDB_mRNA-Antigen_annotation; 41467_2021_21774_MOESM6_ESM.xlsx-ranking_alt-Symbol; 41467_2021_21774_MOESM5_ESM.xlsx-ProteomicsDB_mRNA-Antigen_annotation; and 1 more
Caption: FPKM/TPM to 0.5 FPKM/TPM did hardly change the final ranking (Supplementary Data 3 and **4**)  Supplementary Data 4

Genes (10): BRCA1, SMAD4, TP53, BRCA2, MLH1, FANCC, MSH2, CDKN2A, KRAS, STK11
Column: 41467_2021_21774_MOESM4_ESM.xlsx-Mutations_detailed-SYMBOL; 41467_2021_21774_MOESM4_ESM.xlsx-Mutations_detailed-Gene
Caption: for initial candidate identification due to their good availability and proven predictivity for the disease**1**  Supplementary Data 1

Genes (39): ITGA6, IFNGR1, PVR, CD9, CD59, FUT4, ITGAV, CDCP1, CD55, TSPAN8, FAS, CD82, CEACAM6, CDH1, ITGB1, KLRD1, CXCR3, NT5E, CD58, CD47, ITGA5, TNFRSF12A, CD44, CD63, CD46, ICAM1, ITGB4, ALCAM, ADAM10, CD276, BST2, LAMP1, ATP1B3, BSG, F3, TFRC, CD151, CCR5, SELPLG
Column: 41467_2021_21774_MOESM15_ESM.xlsx-Fig_1a-Unnamed_0

Genes (23): MSLN, CEACAM1, TNFRSF12A, F3, EGFR, RHCE, CDCP1, FAS, KLRD1, CDH1, TSPAN8, MUC1, ITGA2, CXCR3, EPCAM, RHD, ERBB2, SELPLG, CCR5, PROM1, CEACAM3, CEACAM5, CEACAM6
Column: 41467_2021_21774_MOESM15_ESM.xlsx-Supplementary_Fig_3a-Gene_symbol

Genes (71): THBD, CXCR3, PDCD1, ITGB2, CD9, KIT, PDCD1LG2, MSR1, BCAM, TNFRSF18, CD55, CD19, CD40, CD276, BST2, KLRD1, F3, MRC1, NT5E, CD59, PVR, SELPLG, ALCAM, CD151, BSG, CD86, CD8A, FCER2, CD24, CD80, THY1, CD4, CEACAM6, CD58, CD38, CXCR4, FLT1, FUT4, CDH1, CD27, PECAM1, LAG3, CD47, CD68, SDC1, TFRC, POU5F1, CD82, CD163, LAMP1, CD14, ATP1B3, ITGB1, CD63, L1CAM, CD28, PRNP, ITGA5, CX3CR1, ITGAV, MUC1, CD44, PTPRC, IFNGR1, CTLA4, FAS, HAVCR2, TNFRSF4, CD46, ITGA6, NCAM1
Column: 41467_2021_21774_MOESM8_ESM.xlsx-MACSima-RUN_1
Caption: two different human PDAC tumor tissues with 107 and 98 markers, respectively (Supplementary Data **5**)  Supplementary Data 5

Genes (70): CTLA4, ALCAM, ITGA2, CD47, CD58, ITGA6, CD276, BST2, CD68, KIT, POU5F1, CD80, MCAM, PTPRC, BSG, FAS, ITGB2, PDCD1LG2, CXCR4, PECAM1, CD163, CD55, LAG3, CD4, CDCP1, CD19, THBD, CD34, TFRC, MSR1, CXCR3, PDCD1, CD274, ADAM10, ICAM1, F3, CD14, CD44, ICOS, FASLG, L1CAM, KDR, ITGA5, FCER2, CD8A, CD24, NT5E, MUC1, THY1, PVR, SDC1, ATP1B3, CD38, CD46, CEACAM6, NCAM1, CD27, ITGAV, KLRD1, ITGB1, CD28, BCAM, SELPLG, PROM1, MRC1, LAMP1, CD86, TNFRSF4, FUT4, ITGB4
Column: 41467_2021_21774_MOESM8_ESM.xlsx-MACSima-RUN_2
Caption: two different human PDAC tumor tissues with 107 and 98 markers, respectively (Supplementary Data **5**)  Supplementary Data 5

Paper: PMC7935963
